Gene lists read by software from the paper's tables and supplementary files (Rummagene). Names were converted to human gene symbols, whatever the organism studied; row order is not kept.

Genes (1859): CCDC59, PRPF39, PEX2, LGALSL, KATNIP, KATNB1, YLPM1, PANK4, COASY, TARS2, HCRTR1, RBM22, PIP4K2B, MBTD1, AASDH, WIZ, UBE2Z, GCLM, NLRC3, ALG14, EFCAB12, ZNF23, IGF1, TOMM34, TMEM47, ATP6V1C2, ACO1, ZCCHC10, AR, ORAI3, ZIC3, DMRTA1, WSCD2, GAB1, RAPGEF6, CD74, LAMB3, PRMT2IP, INPPL1, TRUB2, PLEC, TM9SF3, NOTCH3, PPP1R7, CHKA, ECH1, TMEM38B, TMEM208, MYPN, VSX2, NPBWR1, GPR153, SETD1B, PLP2, CETN3, IKZF1, EPG5, NSMAF, RNF19A, AQP6, TMEM203, ETS2, TNFRSF19, ERO1B, GSDME, NUBP1, TFEB, ISCA1, HHEX, SMC5, AVL9, BNIP5, PDK2, RASSF7, PPP1R9B, STAT1, TAF9, PACSIN3, NCOA4, PCDH17, PEX14, TMEM185B, IGF2R, TMSB15A, ABCB1, TRAPPC2L, LAMA5, PEX1, RSAD1, WDSUB1, NCAM2, ZCCHC24, KLHL24, INKA2, CRKL, DYRK3, HDDC3, ANKRA2, OSTF1, DLGAP2, ZNF740, DEDD, CADM3, IDUA, SEMA3E, VIRMA, RBBP5, FJX1, CD37, PLPP7, HDGFL3, PPP1R26, SYPL2, PIGS, CIDEB, SEC14L4, GDI2, FLT1, IRF5, DMXL1, KPNB1, PPIL2, TRAPPC4, HOPX, SRCIN1, REV1, VCPKMT, NOTCH1, RBM33, CASP1, VARS2, INTS2, C6orf136, ATPAF1, DNM3, STARD9, ATP2B3, GPR107, YWHAE, URI1, GTF3C6, PRDM16, JAKMIP3, KCNAB1, PLP1, TMEM151A, AIMP2, MORC3, SSR2, ST8SIA3, FUNDC1, CKAP2, DPY19L1, SLC38A3, RAPGEF1, IL33, CCDC88A, DSCAM, SPON1, IL17RE, ANLN, ATAD2, KCNAB2, SIGLEC6, MAPRE3, CDK5R1, TMEM150A, ASNS, OXGR1, RPP14, RCBTB1, PPP1R3C, USF3, ZBTB38, FKBP3, ADGRA1, ZNF212, KCNK9, MTPAP, SUMO3, FNIP2, BMERB1, RPS24, FRMPD3, USP30, CUL7, DARS1, MCMBP, CDK2AP1, KCNH8, COPS7B, PREB, PIGN, HCK, SLU7, CNKSR3, CTNNA1, CCR1, GPC6, NEK11, RECQL5, KPNA6, ZDHHC18, DENND11, ADAMTS14, TOR2A, MAPRE1, FLRT1, RPS18, MAMSTR, SUB1, DHRS3, KLHL26, BEND6, CEP95, MAST1, BTBD8, SETD6, EPHB1, BANK1, RGS13, NACC1, GLE1, USP54, CTSB, ALOX5AP, DZIP1, MEX3B, GPR137B, ARK2C, FREM2, PTPN3, USP35, ADCK2, KCNH7, CAPN15, SAMSN1, PMM1, MEA1, DNAAF4, VPS13D, SOSTDC1, RPL27A, EVC, WTAP, GRM7, TNIP1, HSPA5, HDAC6, ADGRG2, C15orf61, ZC3H6, WDFY2, DPY19L4, TRAM1L1, MYH4, ADGRE1, SMYD5, PIP5K1C, GADD45A, SEMA3C, FMNL2, GPX1, TSKS, ADGRA3, PMPCB, UNC50, MED23, ZNF688, NXPH2, GNAI3, KITLG, CWC22, HMGCS2, RACGAP1, TNFRSF21, MAN2C1, STAB1, CASQ2, PDXK, FGF12, SH3RF1, PRRX1, LSM4, MROH1, CNPY4, HK3, TMEM150C, PSAP, MPND, DNTTIP1, PTPN6, RHOC, HDGF, COL4A4, GABARAPL1, ABCC10, LIAS, TMEM63B, B3GNT5, CTSK, BLTP3B, IMPA2, TTC17, DUSP28, GAL3ST3, DYNC2LI1, UBE2G1, ATG9B, RASL10A, PLS3, TARDBP, SRSF12, RAB27A, RSPH4A, CLU, RASSF8, ID3, ZFP41, TM6SF1, ZFP2, HERC4, UNC5B, ANGPT1, NAE1, FAM174A, ADD2, CTR9, GMPPA, MEOX1, INTS14, TAGAP, MISO1, RETSAT, TMEM131L, KYAT1, CDC123, UTRN, ACOT1, DCLRE1C, ZBTB8A, TBX3, RDH12, TPBG, CFAP97, CNOT2, SCAMP1, PTDSS2, SLC35F5, IRS1, MAFK, CARD10, LPL, SDF2, DIDO1, U2SURP, DEK, STK32B, ZSCAN26, WAC, CRYL1, RNF180, VSTM2B, LUC7L, CCP110, EIF4G1, IL10RB, NAT8, URGCP, PPIP5K1, TTC3, NFRKB, MBTPS1, ANAPC5, SHANK2, CAPRIN1, PVR, MYRF, DST, GIMAP4, LRRC40, SCRT2, FKBP1B, ACKR3, CLCN1, RDX, RNPEPL1, NOP2, SGTA, CHMP1B, ZNF382, MRFAP1, UHRF1, SMG9, INHBB, ZNF532, CAMK4, SBNO1, ITSN2, UFSP1, HHIP, BTD, CAP1, SYNCRIP, COL18A1, POLR3A, PARD6G, DYNC1H1, EEF1B2, KCNK13, KPNA2, ANKRD37, NRXN1, MRPS6, PLPPR4, MTCH2, FAM219B, LYRM2, EDRF1, DYNC2I1, SHC4, HTR1F, HSD17B11, DMRTB1, HCN2, VANGL1, HDAC10, C17orf58, OPHN1, CHODL, ACOT13, CCDC157, PCNX4, SLC46A1, GRM3, GTF3C1, WIPF2, ALDH1A1, GTF2A1, LMAN1, ENOPH1, COA7, IGHMBP2, ITGA9, CLIC4, HAP1, TG, TRA2A, SUZ12, SND1, RSRC1, RRP9, PLEKHM2, DCLK2, ANKLE2, H1-2, RHOBTB2, AMDHD1, TMCO1, TBCK, TCF7, HDAC11, RGSL1, HNRNPA1, ANKRD12, HDLBP, ELMO1, MRPS18B, DGKQ, HACD2, CIP2A, ENOX2, RNF4, INCENP, PLEKHO2, TNXB, EMC1, MAFG, CAMLG, RPA1, DHX30, ZBTB5, SRRM1, ATXN3L, GRIA1, TMPO, MED24, UBC, ITPKA, RFX3, SLITRK2, ZNF579, ERC1, GDF11, FAM228A, ZBTB1, ASB8, METTL3, MYL12A, ADRA1A, ATP5MC1, SYNPO2L, MAB21L1, PLAGL1, KCND2, MICAL2, TRMT112, PCED1A, IARS1, TMEM219, ITPRIPL2, BCKDK, PANX1, TM4SF5, PIH1D1, UBXN10, RASSF10, JOSD1, CCDC90B, DEF6, PLAU, AMN, RBBP9, DENND1B, TRIM62, NR1D2, PTN, NIPA1, POLM, FCHSD2, FAM241B, IFIT1B, NPTX2, CTPS1, RAB12, KIFC2, ZBTB20, ZFYVE27, DEDD2, HIPK1, CSRNP1, NDUFAF2, RUSC2, BOLA2, CENPA, EIF2B3, MSANTD2, PGAM1, FHL1, TIFAB, SERGEF, YOD1, INCA1, FBXL4, ANKRD11, ACTR5, SAAL1, RTN4IP1, DUSP5, HNRNPR, CAST, VGLL4, SMPDL3B, TCF24, VASH2, UGDH, APCDD1, RPS26, ZNF865, SELENOM, MAP2K5, CELF1, ISLR2, DDO, RASL11A, IL18BP, SUMF2, RALGDS, HMGA1, MRPL51, MXD4, UQCRH, TFAP4, SYNDIG1, STAC, ELOVL4, GMCL1, DUSP16, ZNF106, ETV4, NSUN7, ACTG1, FZD3, TGFBR3, PIK3R3, ZDBF2, GALNT9, PALM, NOS2, SOX8, ARHGAP15, PER3, FAM185A, COQ8B, CENPL, ZDHHC23, RNF122, TTK, RORC, BAZ1B, NOXRED1, ZXDB, LTBP3, NOMO3, DCLK3, CDKN1B, ZNF717, BCKDHA, OMG, ERBB3, SPACA6, IL23A, MAG, THRA, USP45, CASKIN2, RAB14, GJA1, UFSP2, SLC25A5, JPH4, MAMLD1, PAX5, MKX, RTL6, C16orf89, SETMAR, CDH9, LIMS1, SAPCD2, ATP6AP1, ARHGEF39, IGDCC4, SUN1, ZNF644, MAP3K13, PIM1, USO1, GPHRB, PELI3, GLT8D1, CASP2, GRHPR, SMTN, FAM107A, SEMA7A, NRBP1, KRT80, WBP11, DNAH5, SLC24A4, ZNF804A, LPCAT2, PSMB11, ASXL3, THOC2, ARL14EP, NUP62, MED13, ARHGAP4, CC2D2B, GSTM2, RNF113A, PIK3R4, CACNG2, LRP12, SLC30A5, AKTIP, CELSR3, GABRA5, PBX1, SCG5, ATP11C, RCOR3, HJURP, USP6NL, RHOBTB3, ADCYAP1R1, STING1, ABHD2, NID1, KIF5B, NCAPG2, ETV3, PARS2, PEBP4, SAR1A, WNK3, DNAH9, F11R, POLR3F, CSNK2A2, RNF128, TRAPPC10, MATCAP2, ZNF100, SPX, SLC41A1, NUDT15, FASN, MCM8, MICU1, ENO4, OOEP, API5, PDE8A, JAM2, HCRTR2, TAF12, SPATS2L, TRIM44, TMEM132A, TMEM201, CCR6, OAZ2, BIN2, RO60, OAS1, CREG2, ESYT3, DKK2, GCG, MRI1, CLDN5, TEK, TCIM, RASGEF1A, TAF6L, HDAC3, MARF1, ARL8B, NDN, NTNG2, ZNF274, DGKG, CNNM4, CCDC66, SPN, CHN2, DOP1A, TMEM158, EGR2, CWF19L1, RTTN, NOP53, CSGALNACT1, PRDM15, SLIT2, MAEA, DOCK2, PCDHB4, TLN2, MRPL18, DRC4, MEF2A, DOCK9, S100A6, BRAF, SH3BP2, SACM1L, PCLAF, RAD51C, DEAF1, NEMP2, PHKA1, RALYL, MAML2, TYROBP, MGLL, SDHAF4, TMPRSS9, RNF207, NCF1, USP48, DNAJC18, ALDH1L1, SCHIP1, FOXG1, SAMD4A, RBFOX2, FERMT3, KIAA0586, GABBR1, ANKRD42, TCTA, ZKSCAN4, CISD3, TCF20, SULF1, TKFC, SKIC8, SUDS3, HYCC1, DENND2C, ELOA, UNC5A, CSNK1G1, ANO8, KDM4A, TMEM230, C1orf198, ZFX, CD2BP2, PRKD3, RSRC2, CSTF2T, TMEM229A, NCAPH, LHFPL3, TSBP1, COLGALT1, MON2, FAM204A, AGBL5, TMEM200C, PRRG2, STAG1, PARG, KCNC3, N4BP3, UQCC2, EVI5L, FYN, CYTH2, VWA8, TSR2, DTNB, CCNT1, TTC5, PDE4B, CD163, HINT1, TCTN3, SVIL, MINDY3, TSHZ2, ABHD10, B4GALT6, AP2B1, FXYD1, COQ5, MSI1, TAF5L, DRD5, MAP3K1, TEPSIN, RPL23, ASXL2, PHPT1, RAP2A, CHCHD1, FCRL5, TBXT, ZRANB1, ACBD5, VARS1, LRATD2, SBDS, ATXN1L, HTR2B, ANKRD29, TRIM68, NXPH4, STARD8, LEMD3, ST7, RBCK1, SV2C, UQCC4, ERCC6L, DGAT1, LDAH, BGN, UCMA, RNASEL, GARNL3, PAICS, SFT2D1, ARRDC1, ESPL1, ST6GAL2, NYNRIN, CYBC1, MAZ, TWF2, AARS1, CD83, SNRNP70, WWTR1, GPT, GLIPR1, DCP1B, EIF1AX, ZNF423, ST3GAL1, DIPK1A, RTL1, GSTM3, CLCN7, SLFN11, ECE2, EEIG1, YBEY, SATB1, SLC35F6, PRADC1, COX15, RBM26, ZNF385B, FRMD5, ERLIN1, BIVM, PIK3CG, UBE2E3, ZNF790, MYCT1, AMACR, ADIPOR2, DCXR, SDAD1, RDH13, ST8SIA2, CITED4, HIRA, AP3S1, UBA2, ANK3, PNO1, PRKAR1B, JRK, KIFBP, PDE5A, PIP5K1B, MDC1, UBLCP1, AKT1, CDCA5, LIG4, CDC42BPA, POLR2H, KLF15, CETN2, CWC25, RASD1, NTSR2, EARS2, HEATR5A, TNFAIP8, PLCB3, PABIR1, VAV1, ANKLE1, GDPD2, ZMAT4, ATP8A2, TRDMT1, GUCY1A2, PLAT, PHAF1, FZD6, BARX2, RYR1, RACK1, SERPIND1, GABARAPL2, TMEM25, ZNF407, PHYH, NSMF, TUBA4A, ALDH9A1, MDFIC, OVCA2, LRRC59, ELMO2, TSC22D3, PCDHA10, SAT1, IFI27, CCN2, FXYD5, BAG5, CACNG5, POGK, PPP1R21, WDPCP, WDR59, ITGB3BP, FLVCR2, TIGAR, STIMATE-MUSTN1, ALOX12B, LRRC46, SNTB2, CGRRF1, PCDHB5, ZNF839, SPSB4, ZFTA, SPTSSA, NEUROD1, CLIC5, DBN1, UBA5, PIGT, GCDH, ZNF292, NECTIN3, TNMD, OLFML3, FPGT, EGF, ARNT, PHF20L1, PRRC2A, F8, MACC1, LARS1, FAXC, ABHD11, TACR3, CNTNAP5, POLH, CRBN, H1-0, PTBP1, MYLK3, LRCH1, MRPS35, COPS5, PCDH15, SPEF1, PPWD1, ATR, SNAP23, MAP4K3, NLGN3, NUDT4, AGPAT4, FNIP1, PCBP2, MAST3, FRY, WASHC4, SLC25A10, KIAA1210, ESPN, KIFC3, WDR4, RNF214, MCM9, CHGB, PPP6C, AGGF1, EIF4H, TAFA1, DNAJB2, ZNF449, MRPL57, TXN2, PRRG4, ARHGEF40, DCX, BAG2, DEPDC5, ESPNL, SERPINB6, PNLIP, PLPPR1, IL4R, SNRNP27, SPARCL1, NUP214, MPV17L2, C5orf22, TACC1, NDUFAF5, MRPS9, QRFPR, KDM6B, SH3RF3, HAPSTR1, NPAS2, SYTL4, SLC4A10, SLC26A9, TUBB4A, MTRFR, ZNF2, PAQR6, OVOL2, PWWP2B, RABL6, BOD1L2, HSP90AB1, FN1, MANBAL, CA11, UBE2I, USP8, SMCR8, PPP5C, MTMR11, DYNLT1, RASSF9, SUPT6H, ERMP1, SLC35A2, GPR137, CYB5R2, SCARB1, FTSJ3, SLC7A2, RBM41, PCYT1A, CATIP, LACC1, DDHD2, GCNT4, SAR1B, NEUROG2, ZNF428, KCNN2, RMND5B, FGF13, GPR139, PLXDC2, ZNF518A, FHL3, RNF126, MPPED2, STIL, XAF1, DAB1, EXOC2, ANKS3, ATG12, CCDC191, LONP1, TXNDC15, CAMKMT, BAG1, NUDT17, ELP2, TMX4, SLC25A20, RGS2, RBAK, TESK1, TRAPPC6B, SETDB1, CEP126, DTYMK, AP1M1, SKP2, UBALD1, IMPACT, SPATA20, SLC41A2, AGRN, ZFYVE26, MNS1, GALE, SUSD6, ISY1, SCPEP1, INO80D, INTS6L, NDUFAF1, RPGR, SYTL1, PCDH7, WDR25, CACNA1S, LRFN1, ZNF541, ZNF318, C20orf173, MANSC1, STX18, SNX6, PDZRN3, CAAP1, LSM14B, RNF170, RAD23A, CMBL, THBS2, CFAP58, WNT7B, NFX1, IGFBP3, CDH20, FOXF2, IQSEC2, DNAJC1, SEH1L, MSANTD1, NHLH2, RGS7, INTS8, ESF1, JSRP1, NUFIP1, SKA1, BCAP31, ICAM2, SLC36A1, USP21, CIMAP1D, AVPI1, STK11, SHE, DCDC2, FADS1, RAP1B, CDH23, CDON, PGCKA1, CEP162, SLC25A45, MSANTD3, SLA2, XRRA1, FAIM2, TMEM198, UCK2, MED13L, PRKD2, GCN1, STX4, ENTREP2, DUSP14, PLEKHG4, TJAP1, DHODH, AKAP11, RAB7A, NEK1, YIPF6, TBC1D31, EBP, ROCK2, COX19, NOP14, GPD2, LHFPL2, TAP1, CASP8, SEC23IP, NGLY1, PLRG1, UBE2M, DTWD2, LRFN4, DPH3, IL1B, CHIC2, YBX3, NT5C, USP11, GJC3, GNL3L, TLE1, ESRRB, NME2, TWSG1, DHRS13, SLITRK5, HSD17B10, SNIP1, ADAMTS18, SLC33A1, RCAN2, ZNF397, GEMIN2, ICMT, SUSD1, ARHGEF5, SPATA21, SLC45A4, EPAS1, HRH3, ART3, PHIP, NPY2R, CHST2, GRM1, VAV2, MAP4K5, KIF1A, KCNJ8, HTR1A, NFS1, GFAP, NXPH3, CELSR1, TEKT4, TACO1, SCAP, AP3M2, CCDC136, COL4A3, KANK3, ARL10, BRD10, IGF1R, TMEM121B, PRKAR2B, SKAP2, DUT, TMIE, RUFY1, CABLES1, KNDC1, GPSM1, SORBS3, DCHS1, DMAC2L, DYNLT5, RAB1A, OSBPL10, DIRAS2, PPP2R2A, MAP2K1, ITGAV, SGCZ, MGAT4B, CDC42EP4, USP4, FOXM1, CDK6, PHF13, KRTCAP2, AKAP19, PPM1E, DBF4, SFRP4, DCPS, BPNT1, ANAPC13, PLEK, TSSK3, MEX3C, PBX4, CEBPA, CLK2, STARD3, ST6GALNAC4, IMP4, MTUS2, TSC2, C1orf115, PCDHA9, ARK2N, ARFGAP2, SLC9A4, MAD1L1, FNBP1, TMEM161A, SPTY2D1, ANXA2, NECAB2, RAB28, C6orf118, SBK1, FBXW7, RUBCN, SREK1IP1, MYO16, DNLZ, ITGA8, AP2S1, ALG11, HAUS2, MYH7, RAD54L2, STRADB, TMEM14C, C8G, PPOX, ULK3, SHQ1, NEMP1, AGL, TMEM151B, GTPBP8, WDR7, CCNG2, MTMR12, SMPD2, TMEM81, CMTM7, MRPS10, IGFN1, SNURF, GCLC, ALKBH2, CRB2, ACAN, KCND1, GON7, GPR146, CNOT11, SLC66A2, TBC1D32, DRC3, SLC6A12, KLHDC3, HERC3, GXYLT2, MPDZ, PIP5K1A, SKI, SLC25A53, LATS1, RPL15, DBP, RAD18, DOCK8, EMP1, ABCC8, PSKH1, STRN, UTP18, SRSF3, SOWAHC, PPP1R3E, JUNB, MRPL11, ATP2C2, EHD2, KIF6, LRRC4B, MYCBPAP, NOX3, BCL7B, PRKCZ, RFLNA, GJC2, PTGS1, NAXD, NICOL1, FCGBP, TOLLIP, HSD11B1, UBL5, RPL21, SCX, NDUFAF4, NSRP1, HJV, CCBE1, PKN1, EYA3, PPP1R17, PKIG, RNF166, PRR14, TMPRSS4, GRIK2, NUF2, PPTC7, SPATA1, ZHX2, MARK1, MAPK1, LAMC2, SGO2, CEP44, ARL6IP5, CYTH4, GMEB1, ZKSCAN1, GJB3, PTPRS, MOB2, SEPSECS, MLH1, ABCB10, REM2, TMEM91, CA8, OARD1, SMN1, CPAP, TBC1D12, CPEB1, PRMT1, PSTPIP1, APLP1, STRC, DOCK1, EML2, GPR6, SAMD12, HSDL1, CCDC33, DHRSX, SOAT1, NAA60, CDH5, LAMB1, SLITRK6, SHKBP1, GDPD5, TRAPPC14, RNF5, PCSK4, RELL2, ECT2, TDRD9, PLA2G15, CCNL1, RAB11FIP3, PNKD, FCSK, BRSK1, ISYNA1, HARS1, ANAPC2, CNTN5, GCA, FGD4, RNF144A, SGCE, RNF39, TUT4, CSTF1, TRIL, NAB2, LPAR2, SUFU, VWA3B, PTPRC, LMAN2L, MCUB, RFK, CASR, TIMCC, TCP11L2, TMEM238, FHAD1, TMEM33, UNC93B1, ARMCX6, SORCS1, PPP1R8, GPR45, IAH1, MRPS27, BRAP, SLC60A2, CYP2S1, ANKRD6, AKAIN1, HPS1, NOP16, TRPA1, CACNG7, IDH3G, MASP1, GAL3ST1, VSTM2A, ACADM, HS3ST2, PDE4DIP, CD53, HEBP2, DNAJC8, CNN2, CX3CL1, SF3B5, GTF2A2, FBXO34, MAPKAP1, ATP13A5, PAK1, SLC15A3, ARSI, VSTM5, CKMT1B, SLC12A2, SIPA1L3, TRMT6, CAMKV, LYSMD4, FRMPD2, C1orf53, TSC22D1, HR, TMEM278, LIPM, NAMPT, AK1, CUEDC1, IFT140, PARP8, DCAF13, TP63, GNAL, BAZ1A, ARLN, OXTR, GSN, SPAG9, LGI3, RPL35, DMD, ARL2, AAR2, SLC6A20, NANS, SPICE1, TMEM222, CA12, SHC3, GOLPH3L, UBAP2, SLC25A44, OXLD1, ODR4, COG3, GBP7, MTF1, PRMT7, CALCRL, SNRNP200, CPT1A, HRAS, BTBD19, EFCAB7, TRUB1, SEPHS1, ROCK1, KANSL1, ASPHD1, BCCIP, NOS3, C1orf146, RAMP3, CHRNA7, ASAP1, TOM1L2, SPIRE2, ALDH7A1, PLD4, HLA-DMB, SPMIP6, DDX42, GABRG2, EIF3A, DAAM2, RAB31, CDC37L1, RHEB, OTULINL, ZC4H2, DSEL, SVOP, SLC25A40, FBXO5, SYK, NCKAP5L, SPATA6L, MCF2L, C22orf23, CCSAP, MALT1, EXT2, OTUB1, KCNQ3, ACADSB, TCEAL9, HECA, COIL, ARID4A, VPS52, CHST10, PDP2, SEMA3D, TTC22, MSRA, PAK5, RAB30, LIN9, RALGPS2, PLEKHH1, NEDD8, RCOR2, SQSTM1, ZFP37, NONO, RHOA, SAYSD1, TRIM54, MTERF3, FCHO2, SLC30A9, TSR1, SLC26A11, STUM, DVL1, FRZB, PEX16, MINDY1, SIK3, MMRN2, ICE2, ATP13A3, TEAD2, NAPEPLD, FBXW4, GALNT6, HS3ST1, IFT54, SPRYD7, CBR3, TRO, MFSD2A, TMEM145, SP6, NOTCH4, HELZ, EIF3M, ARHGAP12, P4HA3, SNCB, ALS2, BRINP2, BTBD10, C1orf54, PANK1, GDPD3, SSC5D, ACTR8, MOV10, LGALS3BP, SPTB, NIPSNAP3A, FASTKD1, ETNPPL, AP4M1, BLTP2, CPSF1, RDH14, LTA4H, SLC9A9, RNF216, MRPS21, CYRIA, NT5C3A, POLI, MTMR7, VPS29, RNFT1, SHLD2, DDB2, DLK2, CAGE1, OLFML2B, MRAP2, GPR176, NKX2-2, PRDM1, DNER, CDK5RAP1, CC2D2A, ALDOB, OSCP1, HS2ST1, ARNT2, SSTR1, ADAMTS2, HINT2, LONRF1, MPP2, SNRNP25, ARL16, GLIPR2, FAIM, GJB1, ALG10, ENTREP1, ATIC, ZCCHC17, BBS7, TGM2, ERI3, PRPSAP1, ENC1, SERF2, MRPL12, SREBF1, NOC3L, PODXL, HERPUD1, DGLUCY, TECR, NUB1, CCDC120, SLITRK3, MRAP, KALRN, ATMIN, SLC9B2, ADCY4, TTC34, FBXO38, SPATA33, GPR84, PLXNB3, CREB3L1, TUSC1, AMPH, RFC5, SLC24A3, WASHC2C, SRSF4, ARIH1, MPEG1, KAT7, HSP90AA1, CDH7, MYOM1, FADS6, MYO5A, LRATD1, BCL7C, ARHGAP45, NEK8, NDRG4, PRKAG1, LZTS2, PDIA3, LIN28B, D2HGDH, ETV5, TGFBR2, GANC, MYO1F, RPS19, HRK, SFT2D3, CD34, MCRS1, CPEB2, SAG, SLC30A10
Column: elife-61531-supp3.xlsx-C-Cortex_2941-5090-Unnamed_1

Genes (1243): PABPC1, RAD9A, SYT16, CDC42SE2, ERC1, ROBO2, CTXN1, CYB5R3, WBP11, CDK6, TBC1D2, HSPA8, BAP1, GALK2, RASAL3, TARBP2, ACKR5, NR3C1, MAP3K7, SRPK1, ALDH3B2, RCN1, SFRP5, ST8SIA3, SAPCD2, COPB1, ITGB8, LRRC4C, COL3A1, DNAAF19, FAM174B, CACNA1C, TP53, RTF1, C1QL4, APEX2, SEC22C, PAWR, STIMATE-MUSTN1, PELI3, SGK1, SLIT2, SBK1, TMEM273, VWA8, EMID1, TMEM259, RPAP2, RHPN2, BMF, ARHGAP15, PPP1R21, PTPN2, EFCAB12, CD22, GAB4, DENND1A, GOLT1B, NDRG4, ESCO1, THRAP3, LRRC8A, FAM184A, ATPAF1, RSPH10B, ANXA6, COXFA4, PRKAA1, ZNF385B, LYRM1, NAE1, ALS2, IGF1, APPL2, MAGEL2, COL5A3, YBX3, ZNF32, PAX3, PCTP, CLMN, SUN1, RERG, TWSG1, ANAPC7, DCPH1, GRB14, TRIM59, MRPL18, MAD2L1, CXCR4, SPRY1, PVR, CNTN1, RABL3, ARHGAP30, RELN, DYNC1I2, PLXNC1, LMO3, RANGAP1, ECD, NKAP, CCDC137, COPB2, SSR4, HSD17B11, ARHGAP25, BACH2, NAPB, VSTM2B, VDR, HOOK3, RUFY4, ALK, FAM234B, BORCS6, SRRM4, KIRREL1, PTOV1, TYW3, ZNF880, FAM149A, HRC, TMEM151A, PDE4DIP, RFX3, ANKRD37, SIRT6, POU2F2, RAB8B, NACC1, GCFC2, PIWIL2, CYGB, DPP8, PTGS2, DRAXIN, RTCB, SUPT6H, ABAT, CNBD2, RYK, GREM2, RNF19A, DENND1B, SMG7, IL13RA1, SLC22A6, RAB1B, RABGGTA, ABCC10, SLX1A, RERE, TRMT11, MCRIP2, R3HDM1, SNX14, PCNT, SAMD12, CPLX3, SNRPC, KDM6A, SELENOM, TCEAL9, GABPB1, PPM1F, COL25A1, TOMM20, CHRNA7, WIPF2, FAM117B, MAB21L1, LRRC73, OTOP3, TMEM154, MMS19, AARS2, DNMT1, LONRF1, CD81, CSF1R, NRBP1, LRP4, ARID2, B4GALT3, TRIM24, TH, PNRC2, DLGAP5, MASP1, KDM4A, AMACR, PIK3R1, SLAIN2, APEH, HP1BP3, IFTAP, SLC9A9, RAP1GAP2, VHL, BRINP2, TSR1, ZFP2, SKA1, ZNF790, ABCB6, USP47, LCK, PLEKHA3, ESPN, PCDH8, ZAP70, TTYH3, AAR2, RBM4B, LIMD2, MAP9, HNRNPA2B1, CACNG3, MAP4, STC2, WIPF3, GNG12, TRAM1L1, MRPL2, CCDC34, ZNF385A, MIPEP, PPP1CB, CPS1, INTS6, ARPP19, CDKN3, BIVM, HDGFL2, VPS45, THG1L, SLC17A7, SH3BGRL2, KCTD18, LHX1, SH3BP5, TRPS1, CMTR1, MIIP, MLLT6, ANO1, SCARB1, ZNF804B, GRIA4, RNF138, RPH3AL, CRHR1, BFSP1, TBCE, TOP2B, FAM120A, SIN3A, FCGBP, GLB1, ZNF365, SDSL, PANX1, MPP2, SMCR8, FOXA2, ZNF821, GOLGA5, GCKR, COA7, STARD8, ZFP62, COX6B1, ANKRD49, MSH2, NIN, SIGLEC6, FKBP1A, STK25, CTBP1, CCDC127, TRAF4, PTPN11, KANK2, NDST1, SETD6, GOT2, PCDH12, PIEZO1, C9orf43, PDSS1, TPD52L1, CACNG7, PPP2R5A, EME2, CPSF1, NUDT16L1, CAMSAP3, COPA, TXNRD3, VDAC3, RNF150, MLH1, ODF2L, PRR11, TCTA, FOXR2, PRLR, EPHA1, CYFIP1, ANKRD13B, ACTR5, PRUNE2, PGAP4, NTN4, UCK2, TCERG1L, RPS26, GLYCTK, CEP250, FAM110B, FUBP3, VTI1B, FER1L6, MBD6, LDHD, PNLIP, NECTIN2, VASN, H4C11, DCLK1, EIF2AK4, HDAC8, GLP1R, PTPRG, TMEM204, RUFY1, CACHD1, BRPF1, BRD8, FAM131B, RNF217, NR2C2AP, KBTBD8, HDAC10, PAPSS2, ULBP2, XXYLT1, PPM1L, DCHS2, CDKL3, SMC1A, ZFR2, ARHGEF39, NEK7, KCNK2, TMEM150A, SAC3D1, SETD3, ZNF398, MAN1A1, LAMB2, PIGS, DOCK6, DOK4, MGAT1, CCDC97, SHROOM2, ACBD5, CRYBG2, TONSL, PTCD3, SLC12A7, KCNC2, ASPSCR1, FIG4, SMARCB1, FRG2, ALKAL2, RPL18A, CD2BP2, POLR3A, SYAP1, API5, KLHL41, JPH2, RAP2B, PTAR1, BAZ2A, PRKAR1A, PICALM, ALG12, RABAC1, BLNK, TSHR, OSBPL2, MRPS9, APLP2, CLPX, UBALD1, PIGV, DTWD2, DHX30, ITGB7, NGF, EIF4A2, WNK4, KCNN3, PDE4D, LBP, ZNF175, SF3B2, C16orf54, DLC1, FMN1, INPP5K, SYMPK, TFB1M, ARHGAP20, SAMSN1, ATG4D, KLHDC4, RDH14, MED8, TCF19, KNCN, TRAPPC4, MAPK9, CNPY3, ACACB, FBXO10, SH3YL1, PRSS36, MAMLD1, GIGYF1, ICMT, SEC24B, TMEM229A, TAF9, IFIT2, TRPV3, HS3ST1, SERINC1, TSPEAR, CNBP, HRH2, TBC1D22B, ASIC1, IHO1, C15orf61, RIIAD1, MAP3K15, ARHGAP26, ENTREP3, SUGCT, TGFA, SOX14, ADD3, IQCB1, PRRT1, PAFAH2, RHEB, USHBP1, ZNF316, PCDHB15, AMPH, NPAS4, EFNA3, EPHX4, CIP2A, VPS37D, DIXDC1, MPHOSPH10, MDM4, GPR63, UFD1, RWDD2A, TTC28, CPNE8, ITGB3, ATXN7L3, SLC25A41, B4GALT5, PPP3CB, STAB2, MTSS1, NUP155, CDC25C, CDCA7, TSNAX, EIF3J, DDHD2, OARD1, NFX1, CNIH3, KIF17, CHCHD7, IFT22, IPMK, IDNK, ZNF512, SSNA1, CDK5R1, MIER2, COL28A1, CCDC166, C14orf132, PGP, SLC16A2, MCFD2, GPATCH2, ANKRD33B, SLU7, TRAPPC10, MRC1, TMEM143, VMA12, KIFC2, USP20, PIP5KL1, FANCM, NFIX, CSNK2A2, AHDC1, HCRT, HDAC11, ATP2B1, RIOK1, PREPL, CAMK2N1, FBXL2, NBEAL1, CDK2AP1, BACH1, SCTR, TBC1D25, PRR30, C10orf88, RFX2, PRKCH, SLCO4C1, CNTNAP2, CPNE9, H1-2, LAP3, ATG14, CPSF7, SPP2, IRGQ, SLC26A6, INCA1, PAOX, TXNIP, PNISR, VEGFB, NPC2, STX6, ANGEL1, M6PR, KCNK12, CCDC186, TDRD5, FBXL17, NDC1, MSH6, SIPA1L3, ANKRD11, SEPSECS, DGCR2, HES7, GRPEL2, ENTPD1, SLITRK5, RPN2, AAGAB, EPG5, NSUN7, SLC5A7, NPY5R, FAM91A1, PCDHB5, SYNCRIP, ST3GAL1, CHM, MAN2C1, STAT3, POFUT4, TBXT, NAT14, GP1BB, RAB36, TUBB6, POMGNT2, CHCHD2, METTL16, MPP1, AP2B1, AQP6, MPEG1, LOXHD1, MRPL55, SNW1, GRTP1, QSOX1, PFN4, UBA2, UPP1, BRSK1, WDFY2, DDAH2, MYO1H, POLR1C, ETHE1, ZNF740, PIK3C2B, IRF7, PRKAA2, FGF12, USP15, PTP4A1, TPK1, AMPD2, P4HA1, PHACTR1, STIP1, CLTB, TADA1, PHRF1, SLC6A7, SCAF4, TMEM131L, MXI1, HAUS3, NYAP1, AFMID, BASP1, NUP133, ZNF274, FSTL4, OLIG2, CTR9, ZNF384, NRG4, GGN, CCNT1, CEBPZ, ARHGAP22, RSPRY1, OTOA, FBXO40, SLC25A4, BAG3, RSPH3, COL12A1, SLC7A11, ZNF786, USH2A, HYCC1, VPS8, MAST2, SLC7A1, CD40, NUDT2, SH2D3C, LHX2, COL1A1, SHISA7, OTULIN, GRIN2A, FES, LAMB1, FAAH, ITIH2, UBQLN4, MSLN, NLRC5, OTX1, CCNI, TP53I11, IRX6, B3GNT7, SLC45A4, CUEDC2, RBFOX2, ARL16, NRBP2, SRI, PRELP, SMARCD2, MEMO1, PMAIP1, VGLL4, PYGL, SRGAP3, TRAPPC13, TRABD, DLL1, CLEC18A, MCM10, CLCN2, TIMELESS, DSTN, SYNGR1, GNPTG, SLC2A12, RSKR, TK1, SLC38A5, SLC6A11, ETS2, VAMP2, MRPS10, CCDC57, SHPRH, GRIPAP1, AOPEP, MMP9, LHFPL2, RNF126, RITA1, SELENOI, ZFPM2, ATPAF2, RNF114, SEMA6B, MCM8, MAP1LC3A, BAIAP2L1, VIL1, PSD, ZNF382, SCRN2, ITGA8, LRRC42, ARHGAP29, ZKSCAN2, MEGF11, ART4, SLC26A2, IFI16, EFR3A, PACRGL, BCHE, COL6A6, PPP1R3G, LRRC40, IFI44, MRPS24, TRUB2, ABCD3, LMNB1, PPA1, ERMARD, LRRC27, ANKRD45, GGA1, ZNF169, VSTM5, RPL27A, SACS, NOC3L, DDX19A, MED13L, PSMA7, FUNDC1, RBM17, DSC2, GASK1A, SRD5A3, GRM4, TADA2A, RNASE4, DOP1B, TCHP, IPO9, COL9A2, LLPH, ITIH5, PMM2, MFRP, APLNR, TMEM256, IMPA2, RBMX2, STARD10, ORC3, NCAN, BUD31, MAP2K5, RECK, TMED10, TAF5L, FOXRED2, EMC8, GDA, RO60, SCYL2, CFAP57, KIF6, POR, IL10RB, KLHL26, TAF6L, GABRG3, NAMPT, RNF4, COX7A2L, MTX1, NGDN, FLI1, MMP15, GATA2, DTD2, PTPRC, PIDD1, JAK2, CPE, GRAMD1B, CPD, RSPH4A, DGLUCY, AVIL, BICD1, ARHGDIA, KIF20B, CLIP2, LRRC1, TSBP1, PIBF1, GPC4, LPIN2, RPL18, BEND4, IMPA1, TSPOAP1, IDH3A, ITGB1, JMJD7-PLA2G4B, PCOLCE, POU6F1, FEZF2, BBLN, RNF39, PTCHD1, ARHGAP4, PUSL1, KATNIP, ZNF485, MYO1B, GPR68, FILIP1, SOX7, SGSM1, ANGPTL2, NDUFAF7, SELPLG, HBP1, ATG13, WDR24, PBRM1, UCP2, RPS6KA3, CCDC110, EIF3E, RABGGTB, STK36, FXYD2, NCF1, AMER1, GOLM1, OAZ2, PLEKHM2, CACNG4, KLF10, DYNLT5, SCRT1, KRABD5, ADAMTS12, ARHGDIB, NT5E, LHX9, SNCAIP, XYLT2, NT5DC2, SRL, LMO4, EFCAB6, ADAMTS15, SLC6A20, CA8, PFKFB2, UBE3D, ZBTB14, FBXW4, SERTAD1, MAMDC2, ROCK1, PDCD6IP, PGLYRP1, CCDC184, MRM3, ZNF280B, BEX4, USP37, LRRC8B, C18orf54, LY86, CHFR, NIT1, APOE, CA2, SNX4, KCNQ2, TBXAS1, SHLD2, KRAS, SSRP1, AKAP7, ZNF687, ZFYVE27, PELP1, PPP2R2A, DHRS7C, LMO2, PIGG, PANK1, PKD2, SLC12A5, GPR21, GCNT4, SULT2B1, TTLL1, STK11IP, LHFPL4, LGALS1, TCIRG1, TPM3, RPRD1B, PLCD1, GHITM, CFAP77, PPME1, NEK3, GALNT10, AURKA, MEX3C, CMTM8, DCUN1D2, KDM8, SERPING1, RPUSD4, EMCN, COA8, SERP1, ADGRL4, DDX42, AMZ1, NECAB2, NOP2, ADCY4, OSBP2, TANC2, ABHD10, SRSF3, FAIM2, DARS1, MEPCE, NECTIN1, RBM24, DYNLT1, SLC25A39, SNX21, NCSTN, ZNF8, CD2AP, EPS15L1, MRAS, NEUROD6, RHOBTB3, IGSF1, KPNA2, NCAM2, OGN, LEF1, CNTN2, NCOR1, IFIT3, DTL, SPARC, GATAD2A, JAG1, BNIP5, SLC16A13, TMEM161A, PEX1, GLRX3, EGF, ST8SIA5, PHAF1, CREB3L1, POLH, C1orf216, ASPG, AANAT, HMBS, MAPKAPK3, CPA4, CENPE, H2AZ1, NF2, OSBPL10, MKKS, PIGO, ZNF276, GSTT2B, NKAIN1, RRAGD, PHF20, ZNF267, HELB, ATG9A, TMEM167A, IL17RD, UFM1, ITGA3, ULK1, GPRIN3, RNF38, BTD, GLG1, ERI3, LCP2, C1orf54, GMFB, EMP2, LSG1, USP14, VPS4B, ZNF609, TRIM9, ERO1B, CDH1, CHST7, ACTR8, SELENOK, TRIM32, ADGRV1, DERL2, ZRANB2, GOSR1, FBXW9, CMC2, KBTBD4, VPS52, IMPDH1, HIVEP3, PRKX, DYNC2I1, SLC36A4, TP53BP1, LYPD6, REEP2, S100PBP, KRT9, LAX1, EPHA4, RUNDC3B, DICER1, FAF2, PALM, NAGLU, VPS35, PLP2, ACKR3, TRHDE, SMG8, TBC1D20, RTF2, CA13, GATAD1, SRCAP, TMEM135, SNX8, TYRO3, SHCBP1, SETMAR, BLMH, TRPC4AP, BTBD2, TTLL13, C6orf118, HBB, ZNF385C, BSCL2, RASGRP1, ZNF582, VWC2, IRF2BP1, CLDN19, TRIM26, CNTN6, KLHL22, FAM228A, DCLK2, RASL11A, POLL, ZNF146, KPNA1, MARCKSL1, MTPAP, CC2D1B, KCTD16, RARG, EBF3, ECH1, LDHB, VIRMA, TFAP2A, DNASE1L2, PDS5B, PPCDC, CHST1, PNCK, TCEAL7, ZKSCAN7, ATP2C1, DNAI2, CALB2, SCN11A, ITGAM, ERAL1, RMI2, RAB11FIP3, MGAM, SLC25A3, SLC35F6, PRRX1, C19orf44, OPLAH, NCEH1, ALG2, TATDN3, TEX38, SLC2A4, SLC4A1AP, PGR, ANKLE2, ANKS3, SYNPR, SDF2, TSPAN12, ABI1, KRT12, SBDS, SLC6A17, RRP36, ZCRB1, TMED5, EMP1, PAQR4, TMEM181, NR6A1, RAI14, OTUB2, IL16, STAM2, LPAR6, DRG2, RPL5, OBSCN, GNG2, RETSAT, SEC61B, DNAAF11, RAB9B, SORCS1, CSTF2T, ALG6, HECTD2, USP10, MAP7D2, CDK2, RHOQ, UVRAG, ADAM10, ARMC5, LMAN1, SCRT2, PTCD1, FRZB, SEC23IP, DCP1A, USP21, COMMD3, CHRM1, ANKZF1, PRPF31, CEP41, FJX1, GAD1, HR, SLC38A10, HABP4, ARHGEF17, SUPT5H, ARFGEF2, GORASP1, STX4, METTL3, ONECUT2, CBX4, CLEC11A, PFKFB3, ZNF526, KALRN, CFAP97, NCOA7, DNAJC2, CCDC177, FAM171A1, C3orf18, CEP72, TBX1, ZNF839, MTX3, ANAPC16, ZCCHC4, MFAP1, ELL2, FAM117A, CP, PDIA3, UNC119B, PLXNB2, SLC67A1, COMMD3-BMI1, CDK5, SGMS1, SCN1B, SPTBN1, UXS1, ARPC1B
Column: elife-61531-supp3.xlsx-E-Striatum_2941-4389-Unnamed_1

Paper: PMC7939550 (part 2 of 3)
